Source: Rummagene, which extracts columns of genes from supplementary tables. Genes are given as human symbols even where the study used another organism, and not in the table's order.

Genes (21): COL11A2, COL1A2, COL5A1, COL5A2, DCXR, GLS, GLS2, HLCS, HSPG2, IGF1R, ITGB3, LAMB1, MAPK9, MRE11, PRKCA, PRKDC, RAD50, SPP1, THBS4, UGP2, VASP
Column: srep02898.nxml--Gene
Caption: Within the top GSs, **Table 3**  Gene-level results (p < 0.15) for GSs with p < 0.05COL1A2THBS4AKT3SOS2BRAFPDGFAJUNFLNBZYXPIK3CAPPP1R12AMAPK8ERBB2ROCK2COL5A1GRLF1PIK3R1CCND3SHC1ARHGAP5COL11A2COL5A2BIRC3

Genes (23): AKT3, ARHGAP35, ARHGAP5, BIRC3, BRAF, CCND3, COL11A2, COL1A2, COL5A1, COL5A2, ERBB2, FLNB, JUN, MAPK8, PDGFA, PIK3CA, PIK3R1, PPP1R12A, ROCK2, SHC1, SOS2, THBS4, ZYX
Column: srep02898.nxml--Gene_1

Paper: PMC3793215
